Source: Rummagene, which extracts columns of genes from supplementary tables. Genes are given as human symbols even where the study used another organism, and not in the table's order.

Genes (63): AAMDC, ACADM, ACTN2, ACTN3, ADSL, AGL, AHSG, AK1, ALDH2, ALDOA, ALDOC, ANXA11, ANXA7, ATP2A1, ATP2A2, ATP5F1D, CASQ1, CRK, CRYAB, CZIB, DES, ENO3, ESD, FH, FLNC, GPD1, HPX, HSP90AB1, HSPB1, HSPB8, IDH2, JPH1, LDB3, LGALS1, MACROD1, MYL11, MYLK2, NEB, OBSCN, OLA1, PARK7, PFKM, PGAM2, PGK1, PGM1, PKM, PLIN4, PPP1R14C, PSMB3, RABGGTA, RTN4, S100A6, SMYD1, SRL, STRAP, SUCLG1, SYNPO2, TF, TNNC2, TPI1, UBE2V2, VIM, YWHAG
Column: skae355.nxml-Table_4-Gene_name

Paper: PMC11630860
